Gene lists read by software from the paper's tables and supplementary files (Rummagene). Names were converted to human gene symbols, whatever the organism studied; row order is not kept.

Genes (524): AAK1 ABCB1 ABI3 ABLIM1 ACAD11 ACKR3 ADGRE3 ADGRG1 ADGRG5 ADGRL1 ADHFE1 ADRB2 AGAP1 AGO2 AGPAT4 AHNAK AKR1C3 AKR1C4 AKTIP AMOT ANKRD28 ANKRD36 ANKRD36B ANKRD55 ANXA11 ARB2A ARHGAP25 ARHGAP30 ARID1A ARIH2 ARK2C ARL4C ASB1 ATG12 ATM ATP2B4 ATP8B2 AUTS2 AXIN2 B3GAT1 BAG3 BANP BBS2 BCL11B BCL2 BHLHE40 BIN1 BMS1 BOD1 BRD10 BTN3A1 BTN3A2 BUB3 CA5B CACNA2D2 CAMK2N1 CAMLG CAPN5 CARNS1 CASP8 CAVIN2 CBLB CCDC102A CCDC92 CCL4L1 CCL5 CCNY CCR3 CCR7 CCSER2 CD160 CD1C CD2 CD244 CD247 CD300A CD320 CD3D CD3E CD4 CD40LG CD47 CD6 CD7 CD96 CDH23 CDK10 CDK5RAP3 CDKN1B CDKN1C CELA1 CELF2 CEP78 CERK CFLAR CHN2 CHST12 CIRBP CLC CLDND2 CLEC2D CLEC4C CLEC4F CLIC3 COLGALT2 COLQ COMMD6 CPA3 CRIP1 CRIP2 CRY1 CST7 CTSW CX3CR1 CXCR6 CYB561 CYB561D1 CYFIP2 CYP2R1 CYP4F22 DBT DDX17 DDX24 DDX46 DENND11 DENND2D DENND4C DFFA DHRS3 DIS3L DNAJB6 DNASE1L3 DRC2 DSC1 DSTN DUSP14 DYRK2 EDAR EDARADD EEIG1 EIF3D EIF3L EIF4B ENO2 ENPP3 ENPP4 ENPP5 EOMES EPHA4 EPHX4 ERBB2 ERCC5 ESYT2 ETS1 EVL F2R FAM110A FAM117B FASLG FBL FBXO32 FCER1A FCGBP FCRL3 FCRL6 FEZ1 FGFBP2 FNBP1 FOXK1 FRYL FXR1 FYCO1 FYN GABARAPL1 GALNT11 GARRE1 GAS1 GATA2 GATA3 GFOD1 GIGYF2 GIMAP5 GIMAP6 GIMAP7 GK5 GLS GNG11 GNG2 GNGT2 GNL3L GNLY GNPTAB GPD1L GPR183 GPR68 GSAP GSE1 GZMA GZMB GZMH HABP4 HARS1 HDC HEG1 HERC1 HGD HIPK2 HNRNPA0 HNRNPDL HNRNPUL2 HOPX HPGD IFFO2 IGF2R IGFBP3 IKZF1 IL11RA IL12RB1 IL18BP IL18R1 IL18RAP IL2RB IL7R ING3 ITCH ITGAL ITGAX ITK ITPKB JADE2 KCTD5 KIAA1671 KIF21A KIF5C KIR2DL1 KIR2DL4 KIR2DL5A KIR2DS3 KIR2DS4 KIR3DL1 KIR3DL2 KIR3DL3 KLF12 KLHL28 KLHL3 KLRB1 KLRC1 KLRC2 KLRC3 KLRD1 KLRF1 KLRG1 KMT2E KRT72 KRT73 LAT LAX1 LBH LCK LDLRAP1 LGR6 LINGO2 LITAF LPP LRFN3 LRRC26 LSS LY9 LYAR LYPD2 LYRM7 MACF1 MAF MAGEE1 MAN1C1 MATK MBP MC1R MEF2D MIA2 MLLT6 MMP23B MMP28 MPHOSPH10 MPZL2 MRFAP1L1 MS4A2 MTSS1 MXRA7 MYBL1 MYO9A NAT10 NCALD NCAM1 NCR1 NCR3 NFATC3 NHERF1 NKG7 NKTR NLRC3 NMT2 NMUR1 NPC1 NPRL2 NUAK1 NUCKS1 NUFIP2 OLFM1 OPA3 OSBPL5 P4HTM PABPC4 PAFAH1B1 PAFAH2 PAG1 PALLD PAM PAPSS2 PAQR8 PARP8 PATL2 PBX4 PCSK5 PCYOX1 PDCD4 PDE7A PDGFD PDGFRB PDZD4 PGGHG PID1 PIK3IP1 PIK3R1 PILRB PITPNC1 PLAAT4 PLEKHA1 PLEKHF1 PLEKHG3 PMP22 POGLUT1 POLR1E POP5 PPP1R13B PPP2R2B PPP2R5C PRDM1 PRF1 PRKCH PRKCQ PRMT2 PRSS23 PTCH1 PTGDR PTGDR2 PTGDS PTGER4 PTGR3 PTPN4 PTPRC PTPRM PURA PURB PVRIG PYHIN1 RAB11FIP5 RAB22A RAB37 RAB3IP RAP1GAP2 RAP2A RAPGEF6 RASA2 RASA3 RASAL3 RASSF1 RASSF5 RBBP4 RBL2 RBM25 RBM33 RBM39 REEP5 RFTN1 RGS17 RHOBTB3 RHOC RINL RNF125 RNF144A RORA RORC RPA2 RPL22 RPS23 RPS3 RSBN1 RSL1D1 RUNX1 RUNX3 RYBP RYK S1PR1 S1PR5 SAMD3 SBK1 SCD5 SCRN1 SEMA4D SERPINA10 SESN1 SETD2 SETMAR SF3A3 SGSM1 SH2D1A SH2D1B SH2D2A SH3KBP1 SIGIRR SKAP1 SLAMF6 SLC1A7 SLC20A1 SLC25A38 SLC26A11 SLC38A1 SLC45A3 SLC7A6 SLFN13 SMAD5 SMAD7 SMN1 SNRK SNRPD3 SNTB2 SORL1 SOX13 SPG7 SPN SPOCK2 SPON2 SRSF5 STAT4 STIM2 STMN3 STN1 SUGP2 SUMF2 SYNE2 SYNJ2BP SYT11 SYTL2 SYTL3 TAF15 TAF1L TARP TBC1D31 TBC1D4 TENT4B TES TESPA1 TGFBR3 TKTL1 TMEM181 TMEM204 TNFRSF21 TNPO1 TNRC6B TOGARAM2 TPM2 TRAF3IP3 TRIM51 TRIM52 TRPC1 TSEN54 TSHZ1 TSHZ2 TSPAN32 TSPOAP1 TTC13 TTC16 TTC38 TXK TXNDC12 TYW3 UNG USP13 USP7 UTRN VASH1 VEZF1 VEZT VIPR1 YAF2 YPEL1 YY1 ZAP70 ZBTB14 ZBTB16 ZBTB20 ZC3HAV1 ZCCHC14 ZDHHC1 ZFP82 ZFP90 ZMYND11 ZNF136 ZNF148 ZNF211 ZNF22 ZNF234 ZNF248 ZNF264 ZNF266 ZNF30 ZNF32 ZNF365 ZNF573 ZNF652 ZNF783 ZNF830 ZNF831
Column: 13075_2016_1050_MOESM2_ESM.xlsx-550_common_down_gene_list-Data_Supplement_S2-1

Genes (808): AAK1 ABCB1 ABI3 ABLIM1 ACACB ACAD11 ACCS ACKR3 ACSL5 ADA ADGRE2 ADGRE3 ADGRG1 ADGRG5 ADGRL1 ADHFE1 ADRB2 AGAP1 AGAP4 AGAP6 AGO2 AGPAT4 AHNAK AHSA1 AKAP13 AKIRIN1 AKNA AKR1C3 AKR1C4 AKTIP ALDOC AMOT ANKRD12 ANKRD20A1 ANKRD28 ANKRD36 ANKRD36B ANKRD55 ANKZF1 ANXA11 ANXA6 APBA2 APPBP2 ARB2A ARFGAP3 ARHGAP25 ARHGAP30 ARID1A ARID4B ARIH2 ARK2C ARL4C ASB1 ASCL2 ATG12 ATG16L1 ATM ATP1A1 ATP2B4 ATP8B2 ATXN2 AUTS2 AXIN2 B3GAT1 BAG3 BANP BATF3 BAZ1B BBS2 BCL11B BCL2 BCL9L BCLAF1 BHLHE40 BIN1 BMAL1 BMS1 BOD1 BRD10 BRD8 BTN3A1 BTN3A2 BTN3A3 BUB3 CA5B CABP5 CACNA1I CACNA2D2 CACNA2D3 CACNG6 CALM1 CAMK1D CAMK2N1 CAMLG CAPN5 CAPRIN2 CARD11 CARNS1 CASP8 CAVIN2 CBLB CBX7 CCDC102A CCDC92 CCDC93 CCL4L2 CCL5 CCND2 CCNY CCR3 CCR7 CCSER2 CD160 CD1C CD2 CD244 CD247 CD300A CD320 CD3D CD3E CD4 CD40LG CD47 CD5 CD6 CD7 CD96 CDC14B CDH23 CDK10 CDK11A CDK5RAP2 CDK5RAP3 CDKN1B CDKN1C CELA1 CELF2 CEP78 CERK CFDP1 CFLAR CHN2 CHST12 CIRBP CLC CLCF1 CLDND2 CLEC10A CLEC2B CLEC2D CLEC4C CLEC4F CLIC3 CLK1 CLSTN1 CNOT6L COLGALT2 COLQ COMMD6 CPA3 CRELD1 CRIP1 CRIP2 CRY1 CSNK1E CST7 CTSW CTTN CX3CR1 CXCL5 CXCR6 CYB561 CYB561D1 CYFIP2 CYLD CYP2R1 CYP4F22 CYP4V2 CYTH1 CYTIP DBT DDX17 DDX24 DDX42 DDX46 DENND11 DENND2D DENND4C DFFA DHRS3 DHRS7 DIP2A DIS3L DNAJB6 DNASE1L3 DPEP2 DPH5 DRC2 DSC1 DSTN DUSP14 DYNC1LI2 DYRK2 ECHDC2 EDAR EDARADD EEF1B2 EEF1D EEF2 EEIG1 EFCAB14 EHD1 EIF2A EIF2B5 EIF3D EIF3F EIF3H EIF3L EIF4B ELF2 ENO2 ENPP3 ENPP4 ENPP5 EOMES EPHA4 EPHX4 ERBB2 ERCC5 ESYT2 ETS1 EVL F2R FAM110A FAM117B FAM168B FAM32A FAM43A FASLG FBL FBLN2 FBXO32 FCER1A FCGBP FCRL3 FCRL6 FEZ1 FGFBP2 FNBP1 FNBP4 FNTA FOXK1 FRYL FXR1 FYCO1 FYN GAB3 GABARAPL1 GALNT11 GARRE1 GAS1 GATA2 GATA3 GDPD5 GFI1 GFOD1 GIGYF2 GIMAP5 GIMAP6 GIMAP7 GIMAP8 GK5 GLO1 GLS GNG11 GNG2 GNGT2 GNL3L GNLY GNPTAB GPD1L GPM6B GPR183 GPR68 GSAP GSE1 GSTM3 GTF3C1 GTPBP8 GZMA GZMB GZMH GZMK GZMM HABP4 HARS1 HCST HDC HEG1 HERC1 HGD HIPK2 HLA-DPA1 HNRNPA0 HNRNPDL HNRNPUL2 HOPX HOXB2 HOXC4 HPGD HSF2 HSPA8 HSPH1 ID2 IFFO2 IFNAR2 IGF2R IGFBP3 IKZF1 IL10RA IL11RA IL12RB1 IL18BP IL18R1 IL18RAP IL2RB IL32 IL7R ING3 ITCH ITGAL ITGAX ITGB7 ITK ITPKB JADE2 JAM3 KCTD10 KCTD5 KIAA1671 KIF21A KIF5C KIFAP3 KIR2DL1 KIR2DL3 KIR2DL4 KIR2DL5A KIR2DS3 KIR2DS5 KIR3DL1 KIR3DL2 KIR3DL3 KIR3DS1 KLF12 KLF13 KLHL28 KLHL3 KLHL9 KLRB1 KLRC1 KLRC2 KLRC3 KLRD1 KLRF1 KLRG1 KMT2E KRT72 KRT73 LAIR2 LAT LAX1 LBH LCK LDB2 LDLRAP1 LEF1 LGR6 LINGO2 LIPT1 LITAF LPIN1 LPP LRBA LRFN3 LRIG1 LRRC26 LSM14A LSS LTO1 LY9 LYAR LYPD2 LYRM7 MACF1 MAF MAGEE1 MAN1C1 MAP4K1 MARCHF6 MARCKSL1 MAST3 MAT2B MATK MAX MBP MC1R MEF2D MEX3C MIA2 MKKS MLLT6 MMP23B MMP28 MPHOSPH10 MPHOSPH8 MPL MPZL2 MRFAP1L1 MRPS21 MS4A2 MS4A7 MSL3 MTSS1 MXRA7 MYBL1 MYO9A MYOM2 NAP1L1 NAT10 NBPF10 NBPF20 NBPF8 NCALD NCAM1 NCOA5 NCR1 NCR3 NELL2 NENF NFATC3 NHERF1 NIPAL3 NKG7 NKTR NLRC3 NMT2 NMUR1 NPAT NPC1 NPRL2 NR1D2 NR2C2 NR3C2 NSG1 NSMF NTRK1 NUAK1 NUCKS1 NUFIP2 OLFM1 OPA3 OSBPL5 OXA1L P2RY8 P4HTM PABIR1 PABPC4 PAFAH1B1 PAFAH2 PAG1 PALLD PAM PAPSS2 PAQR8 PARP8 PASK PATL2 PBX4 PCBP2 PCMTD2 PCSK5 PCYOX1 PDCD4 PDCL3 PDE3B PDE7A PDGFD PDGFRB PDZD4 PER2 PGGHG PHF20 PID1 PIK3IP1 PIK3R1 PILRB PIP4K2A PITPNC1 PLAAT4 PLCG1 PLEKHA1 PLEKHF1 PLEKHG3 PMP22 PNMA3 POGLUT1 POLR1E POLR3GL POM121C POP5 PPBP PPM1F PPP1R13B PPP1R2 PPP2R2A PPP2R2B PPP2R5C PQBP1 PRAG1 PRDM1 PRF1 PRKAB2 PRKCA PRKCH PRKCQ PRMT2 PRPS1 PRRC2C PRSS23 PTCH1 PTGDR PTGDR2 PTGDS PTGER4 PTGR3 PTPN4 PTPRC PTPRM PUM2 PURA PURB PVALB PVRIG PYHIN1 RAB11FIP5 RAB22A RAB29 RAB37 RAB3IP RALGDS RAP1GAP2 RAP2A RAPGEF6 RASA2 RASA3 RASAL3 RASSF1 RASSF5 RBBP4 RBL2 RBM14 RBM15B RBM25 RBM3 RBM33 RBM39 REEP5 RETREG1 RFTN1 RGS17 RHOBTB3 RHOC RINL RIPK1 RNF115 RNF125 RNF144A RNF216 RO60 RORA RORC RPA1 RPA2 RPL13A RPL15 RPL17 RPL22 RPL4 RPL5 RPL6 RPS14 RPS23 RPS3 RPS4X RPS6KA3 RSBN1 RSL1D1 RTL6 RUNX1 RUNX3 RYBP RYK S1PR1 S1PR5 SAMD3 SAP18 SBK1 SCD5 SCRN1 SECISBP2 SEMA4D SEPTIN6 SERF1B SERPINA10 SESN1 SETD2 SETMAR SF3A3 SGSM1 SH2D1A SH2D1B SH2D2A SH3KBP1 SIGIRR SIGLEC10 SKAP1 SLAMF6 SLC1A7 SLC20A1 SLC25A38 SLC26A11 SLC2A4RG SLC2A8 SLC38A1 SLC45A3 SLC4A7 SLC7A6 SLFN13 SLFN5 SMAD5 SMAD7 SMAP1 SMN1 SNRK SNRPD3 SNTB2 SOCS2 SORBS3 SORL1 SOX13 SP4 SPG7 SPN SPOCK2 SPON2 SPSB3 SRPK2 SRSF5 ST6GAL1 ST6GALNAC6 STAT4 STIM2 STMN3 STN1 SUGP2 SUMF2 SUPT16H SVIL SYNE2 SYNJ2BP SYT11 SYTL2 SYTL3 TAF15 TAF1L TAF7 TAGLN TAGLN2 TARP TBC1D31 TBC1D4 TC2N TCF20 TENT4B TES TESPA1 TGFBR2 TGFBR3 TGIF1 THOC2 THUMPD1 TKTL1 TLE5 TMA7 TMEM109 TMEM116 TMEM181 TMEM204 TMEM43 TNFRSF21 TNFRSF25 TNFSF14 TNIK TNNC2 TNPO1 TNRC6B TOGARAM2 TOMM20 TP53I13 TPM2 TPRG1L TRAF3IP3 TRAF5 TRAPPC2 TRIB2 TRIM39 TRIM44 TRIM51 TRIM52 TRPC1 TSEN54 TSHZ1 TSHZ2 TSPAN32 TSPOAP1 TTC13 TTC16 TTC17 TTC3 TTC38 TXK TXNDC12 TYSND1 TYW3 UBASH3A UBE2G2 UNG UPF2 UPF3A USP13 USP24 USP36 USP7 UST UTRN UXT VASH1 VAV1 VEGFB VEZF1 VEZT VGLL4 VHL VIPR1 VPS13A VPS13C WDR37 WDR6 WDR82 XPC XRCC6 YAF2 YPEL1 YY1 ZAP70 ZBTB14 ZBTB16 ZBTB20 ZBTB33 ZBTB4 ZBTB40 ZC3HAV1 ZCCHC14 ZDHHC1 ZFP36L2 ZFP82 ZFP90 ZMAT3 ZMYND11 ZNF136 ZNF148 ZNF211 ZNF22 ZNF234 ZNF248 ZNF25 ZNF264 ZNF266 ZNF30 ZNF32 ZNF322 ZNF329 ZNF337 ZNF33B ZNF365 ZNF573 ZNF652 ZNF683 ZNF721 ZNF783 ZNF792 ZNF816 ZNF830 ZNF831 ZNF845 ZRSR2 ZSCAN26
Column: 13075_2016_1050_MOESM2_ESM.xlsx-downreg_gene_NC_vs_SLE-Data_Supplement_2-2

Genes (750): AAK1 ABCB1 ABCF1 ABI3 ABLIM1 ACACB ACAD11 ACKR3 ACSL5 ADAMTS1 ADGRE2 ADGRE3 ADGRG1 ADGRG5 ADGRL1 ADHFE1 ADRB2 AGAP1 AGAP4 AGAP6 AGO2 AGPAT4 AHNAK AK3 AKR1C3 AKR1C4 AKTIP ALDOC AMOT ANAPC4 ANKRD20A1 ANKRD28 ANKRD36 ANKRD36B ANKRD55 ANXA11 ANXA6 AP4B1 APPBP2 ARHGAP25 ARHGAP30 ARID1A ARIH2 ARK2C ARL4C ASB1 ASCL2 ASNS ASTE1 ATG12 ATM ATP2B4 ATP8B2 ATP9A ATXN2 AUTS2 AXIN2 B3GAT1 BAG3 BANP BATF3 BBS2 BCDIN3D BCL11B BCL2 BHLHE40 BIN1 BLOC1S4 BMS1 BOD1 BRD10 BTN3A1 BTN3A2 BUB3 CA5B CACNA1I CACNA2D2 CALM1 CAMK2N1 CAMLG CAPN5 CARD11 CARNS1 CASP8 CAVIN2 CBLB CC2D1B CCDC102A CCDC25 CCDC92 CCDC93 CCL4L2 CCL5 CCND3 CCNY CCR3 CCR7 CCSER2 CD160 CD1C CD2 CD244 CD247 CD300A CD300LF CD320 CD3D CD3E CD3G CD4 CD40LG CD47 CD6 CD7 CD96 CDH23 CDK10 CDK13 CDK5RAP2 CDK5RAP3 CDKN1B CDKN1C CDR2 CELA1 CELF2 CEMIP2 CEP78 CERK CFLAR CHN2 CHST12 CIRBP CLC CLDND2 CLEC10A CLEC2D CLEC4C CLEC4F CLIC3 CNNM3 CNOT6L COLGALT2 COLQ COMMD6 COX19 CPA3 CRIP1 CRIP2 CRY1 CRY2 CSNK1E CST7 CTSW CX3CR1 CXCR6 CYB561 CYB561D1 CYFIP2 CYP2R1 CYP4F22 CYTIP DBT DCAKD DDX17 DDX24 DDX46 DENND11 DENND2D DENND4C DFFA DHRS3 DIS3L DNAJB6 DNAJC27 DNASE1L3 DRC2 DSC1 DSTN DUSP14 DYNC1LI2 DYRK1A DYRK2 ECHDC2 EDAR EDARADD EDC4 EEIG1 EFHD2 EHD1 EIF2B5 EIF3D EIF3L EIF4B ELOVL4 ELOVL6 ENO2 ENPP3 ENPP4 ENPP5 EOMES EPHA4 EPHX4 ERBB2 ERCC5 ERMP1 ESYT2 ETS1 EVL F2R FAM110A FAM117B FAM120B FAM43A FAM50A FASLG FBL FBLN2 FBXL18 FBXO21 FBXO32 FCER1A FCGBP FCRL3 FCRL6 FCRLB FEZ1 FGD3 FGFBP2 FNBP1 FOXK1 FRYL FXR1 FYCO1 FYN GABARAPL1 GAL3ST4 GALNT11 GALNT3 GALT GARRE1 GAS1 GATA2 GATA3 GFOD1 GIGYF2 GIMAP5 GIMAP6 GIMAP7 GK5 GLS GNG11 GNG2 GNGT2 GNL3L GNLY GNPTAB GPD1L GPN2 GPR183 GPR68 GRAP GSAP GSE1 GSTM1 GSTM2 GSTM3 GZMA GZMB GZMH HABP4 HARS1 HCST HDC HEG1 HERC1 HES4 HGD HIPK2 HNRNPA0 HNRNPDL HNRNPUL1 HNRNPUL2 HOPX HOXB2 HPGD HSF2 HSPA5 IFFO2 IFNAR2 IGF2R IGFBP3 IKZF1 IL11RA IL12RB1 IL18BP IL18R1 IL18RAP IL2RB IL7R ING3 ITCH ITGA5 ITGAL ITGAX ITK ITPKB ITPR3 JADE2 JAM3 JMJD8 KCTD10 KCTD5 KIAA1671 KIF21A KIF5C KIFAP3 KIR2DL1 KIR2DL3 KIR2DL4 KIR2DL5A KIR2DS3 KIR2DS5 KIR3DL1 KIR3DL2 KIR3DL3 KLF12 KLHL28 KLHL3 KLRB1 KLRC1 KLRC2 KLRC3 KLRD1 KLRF1 KLRG1 KMT2C KMT2E KRT72 KRT73 KRT86 KRTCAP2 LAIR2 LAT LAX1 LBH LCK LDB2 LDLR LDLRAP1 LEF1 LEPROTL1 LFNG LGR6 LINGO2 LITAF LONP2 LPP LRFN3 LRIG1 LRRC26 LSS LTO1 LY9 LYAR LYPD2 LYRM7 MACF1 MAF MAGEE1 MAN1C1 MAP3K4 MARCHF6 MAT2B MATK MATR3 MBP MC1R MEF2D MEX3C MIA2 MIS12 MKKS MLLT6 MMP23B MMP28 MPHOSPH10 MPHOSPH8 MPL MPZL2 MRFAP1L1 MRI1 MS4A2 MSL3 MTMR10 MTSS1 MXRA7 MYBL1 MYO9A MYOM2 N4BP2L2 NAT10 NBPF10 NBPF20 NBPF8 NCALD NCAM1 NCOA1 NCR1 NCR3 NFATC3 NFX1 NGRN NHERF1 NIPAL3 NIPBL NKG7 NKTR NLRC3 NMT2 NMUR1 NOTCH1 NPC1 NPRL2 NR2C2 NR3C2 NSG1 NTRK1 NUAK1 NUB1 NUCKS1 NUFIP2 OLFM1 OPA3 OSBPL5 P3H2 P4HTM PABPC4 PACSIN1 PAFAH1B1 PAFAH2 PAG1 PALLD PAM PAPSS2 PAQR8 PARP8 PATJ PATL2 PBX4 PCSK5 PCYOX1 PDCD4 PDE7A PDGFD PDGFRB PDZD4 PER2 PEX5 PGGHG PGRMC2 PID1 PIK3IP1 PIK3R1 PILRB PIP4K2B PITPNC1 PKNOX1 PLA2G4B PLAAT4 PLCH2 PLEKHA1 PLEKHF1 PLEKHG3 PMP22 PNMA3 POGLUT1 POGLUT3 POLR1E POM121C POP5 PPA2 PPM1B PPM1F PPM1M PPP1R13B PPP2R2B PPP2R5C PRAG1 PRDM1 PRF1 PRKCA PRKCH PRKCQ PRMT2 PRSS23 PTCH1 PTGDR PTGDR2 PTGDS PTGER4 PTGR3 PTPN4 PTPRC PTPRM PURA PURB PVRIG PYHIN1 RAB11FIP1 RAB11FIP5 RAB22A RAB37 RAB3IP RABL2B RAD21 RAP1GAP2 RAP2A RAPGEF6 RASA2 RASA3 RASAL3 RASGRP1 RASSF1 RASSF5 RBBP4 RBBP9 RBL2 RBM14 RBM25 RBM33 RBM39 REEP5 RETREG1 RFTN1 RGS12 RGS17 RHOBTB3 RHOC RINL RIPK1 RNF115 RNF125 RNF144A RNF216 RNF34 RO60 RORA RORC RP9 RPA2 RPL22 RPP21 RPS23 RPS3 RSBN1 RSL1D1 RUNX1 RUNX2 RUNX3 RYBP RYK S1PR1 S1PR5 SAFB SAMD3 SBK1 SCAF11 SCD5 SCRN1 SEMA4D SERF1B SERPINA10 SESN1 SETBP1 SETD2 SETD6 SETMAR SF3A3 SGSM1 SH2D1A SH2D1B SH2D2A SH3KBP1 SIGIRR SIGLEC10 SKAP1 SLAMF6 SLC15A4 SLC16A10 SLC1A7 SLC20A1 SLC25A38 SLC26A11 SLC2A4RG SLC2A8 SLC38A1 SLC45A3 SLC7A6 SLFN13 SLFN5 SMAD5 SMAD7 SMN1 SNRK SNRPD3 SNRPN SNTB2 SOCS2 SORL1 SOX13 SPECC1L SPG7 SPN SPOCK2 SPON2 SPTBN1 SRPRB SRSF5 STAT4 STIM2 STMN3 STN1 STX2 SUGP2 SUMF2 SURF6 SYNE2 SYNJ2BP SYT11 SYTL2 SYTL3 TAF15 TAF1L TAFA1 TAGLN TARP TBC1D31 TBC1D4 TDP1 TENT4B TES TESPA1 TGFBR3 TIAM1 TKTL1 TMEM181 TMEM204 TMEM50B TNFRSF21 TNFSF14 TNPO1 TNRC6B TOGARAM2 TPM2 TPM3 TPPP3 TPRG1L TRAF3IP3 TRAF5 TRAPPC6A TRIM13 TRIM39 TRIM51 TRIM52 TRPC1 TSEN54 TSHZ1 TSHZ2 TSPAN32 TSPOAP1 TTC13 TTC16 TTC38 TXK TXNDC12 TYSND1 TYW3 UNG URGCP USP13 USP14 USP24 USP36 USP42 USP7 UTP14C UTRN UVSSA VASH1 VEGFB VEZF1 VEZT VGLL4 VIPR1 VPS16 WDR20 WDR74 YAF2 YES1 YJU2B YPEL1 YY1 ZAP70 ZBTB14 ZBTB16 ZBTB20 ZC3HAV1 ZCCHC14 ZDHHC1 ZFP82 ZFP90 ZMYND11 ZNF136 ZNF148 ZNF160 ZNF17 ZNF200 ZNF211 ZNF212 ZNF22 ZNF234 ZNF248 ZNF25 ZNF260 ZNF264 ZNF266 ZNF30 ZNF32 ZNF322 ZNF329 ZNF365 ZNF419 ZNF529 ZNF544 ZNF573 ZNF652 ZNF682 ZNF696 ZNF721 ZNF783 ZNF786 ZNF792 ZNF816 ZNF830 ZNF831 ZNF84 ZNF845 ZRSR2 ZSCAN2 ZSCAN26
Column: 13075_2016_1050_MOESM2_ESM.xlsx-downreg_gene_NC_vs_SLE_LN--Data_Supplement_2-3

Genes (969): AAK1 ABCA2 ABCB1 ABCF1 ABHD14B ABHD3 ABI3 ABLIM1 ACAD11 ACCS ACKR3 ACSS1 ACTR1B ACTR2 ADA ADCY9 ADGRE3 ADGRG1 ADGRG5 ADGRL1 ADHFE1 ADRB2 AGAP1 AGAP4 AGO2 AGPAT4 AHNAK AHSA1 AKAP13 AKIRIN1 AKNA AKR1B1 AKR1C3 AKR1C4 AKTIP AMOT AMZ2 ANKRD12 ANKRD20A1 ANKRD28 ANKRD36 ANKRD36B ANKRD55 ANKZF1 ANXA11 APBA2 APEX1 API5 APOL3 ARAP2 ARB2A ARFGAP3 ARHGAP10 ARHGAP25 ARHGAP30 ARID1A ARID4B ARIH2 ARK2C ARL4C ARPC5L ASB1 ASNSD1 ATG12 ATG16L1 ATM ATP1A1 ATP2B4 ATP8B2 AUTS2 AXIN2 B3GAT1 B4GALT1 BAG3 BANP BAZ1B BBS2 BBX BCL11B BCL2 BCL9L BCLAF1 BHLHE40 BIN1 BMAL1 BMS1 BOD1 BRD10 BRD8 BTF3 BTN3A1 BTN3A2 BTN3A3 BUB3 CA5B CABP5 CACNA2D2 CACNA2D3 CACNA2D4 CACNG6 CALHM2 CALM1 CAMK1D CAMK2N1 CAMLG CAPN5 CAPRIN2 CARNS1 CASP8 CAVIN2 CBL CBLB CBR4 CBX7 CCDC102A CCDC88C CCDC92 CCL4L2 CCL5 CCND2 CCNY CCR3 CCR7 CCSER2 CCT3 CCT7 CCT8 CD160 CD1C CD2 CD244 CD247 CD300A CD320 CD3D CD3E CD4 CD40LG CD47 CD5 CD6 CD7 CD74 CD96 CD99 CDC14B CDC25B CDH23 CDK10 CDK11A CDK5R1 CDK5RAP3 CDKN1B CDKN1C CELA1 CELF2 CENPT CEP350 CEP78 CERK CFDP1 CFLAR CHCHD7 CHKB CHN2 CHST12 CIRBP CLASP1 CLC CLCF1 CLDND2 CLEC2B CLEC2D CLEC4C CLEC4F CLIC3 CLK1 CLSTN1 CMTM3 CNOT2 COLGALT2 COLQ COMMD6 COMMD7 COPZ1 CPA3 CRELD1 CRIP1 CRIP2 CRY1 CRYGS CRYZ CSRNP2 CST7 CTSW CWF19L2 CX3CR1 CXCL5 CXCR6 CYB561 CYB561D1 CYBRD1 CYFIP2 CYLD CYP2R1 CYP4F22 CYP4V2 CYTH1 CYTH3 DAP3 DBP DBT DDX17 DDX24 DDX42 DDX46 DDX50 DDX55 DENND11 DENND2D DENND4C DERL1 DERL2 DFFA DHRS3 DHRS7 DHX38 DIAPH1 DIP2A DIS3L DNAJB1 DNAJB6 DNAJC30 DNASE1L3 DNM3 DOK2 DPEP2 DPH5 DRC2 DSC1 DSTN DUS1L DUSP14 DYRK2 ECI2 EDAR EDARADD EDF1 EEF1A1 EEF1B2 EEF1D EEF2 EEIG1 EFCAB14 EFHC2 EIF2A EIF3D EIF3F EIF3G EIF3H EIF3I EIF3L EIF4B ELF2 ENKUR ENO2 ENPP3 ENPP4 ENPP5 ENTR1 EOMES EPC1 EPHA4 EPHX4 ERBB2 ERCC5 ERP27 ESYT2 ETS1 EVL EXTL3 F13A1 F2R FAABTP FAM110A FAM111A FAM117B FAM168B FAM24B FAM32A FASLG FBL FBLN5 FBXO31 FBXO32 FCER1A FCGBP FCMR FCRL3 FCRL6 FEZ1 FGFBP2 FIP1L1 FMNL3 FNBP1 FNBP4 FNTA FOXK1 FOXO1 FRYL FXR1 FYCO1 FYN GAB3 GABARAPL1 GALK2 GALNT11 GARRE1 GAS1 GATA2 GATA3 GATAD2B GDPD5 GFOD1 GGPS1 GIGYF2 GIMAP5 GIMAP6 GIMAP7 GK5 GLO1 GLS GNB5 GNG11 GNG2 GNGT2 GNL3L GNLY GNPTAB GOLM1 GON4L GPD1L GPM6B GPR183 GPR65 GPR68 GSAP GSE1 GTF3C1 GTPBP8 GUCY1A1 GZMA GZMB GZMH GZMK GZMM HABP4 HACD3 HARS1 HDC HDDC2 HEG1 HELZ HERC1 HGD HINT1 HIPK2 HLA-DPA1 HLA-F HNRNPA0 HNRNPDL HNRNPUL2 HOPX HOXC4 HPGD HSP90AB1 HSPA8 HSPB1 HSPH1 HTT ID2 IDH3A IFFO2 IGF2R IGFBP3 IK IKZF1 IL10RA IL11RA IL12RB1 IL16 IL18BP IL18R1 IL18RAP IL2RB IL32 IL4 IL7R IMPDH2 ING3 INPP5D ISG20L2 ITCH ITGAL ITGAX ITGB7 ITK ITPKB ITPRIPL1 IVNS1ABP JADE2 JAML KANSL1 KAT6A KCTD5 KHNYN KIAA1671 KIF21A KIF21B KIF5C KIR2DL1 KIR2DL3 KIR2DL4 KIR2DL5A KIR2DL5B KIR2DS1 KIR2DS3 KIR2DS5 KIR3DL1 KIR3DL2 KIR3DL3 KIR3DS1 KLF12 KLF13 KLF9 KLHL28 KLHL3 KLHL42 KLRB1 KLRC1 KLRC2 KLRC3 KLRD1 KLRF1 KLRG1 KMT2A KMT2E KRIT1 KRT10 KRT72 KRT73 LAT LAX1 LBH LCK LDLRAP1 LEO1 LGALS2 LGR6 LIMA1 LINGO2 LIPT1 LITAF LPAR6 LPIN1 LPP LRBA LRFN3 LRRC26 LSM14A LSS LY9 LYAR LYPD2 LYRM7 MACF1 MAF MAGEE1 MAN1C1 MAP4K1 MARCKSL1 MAST3 MATK MAX MBP MBTPS1 MC1R MED10 MED15 MEF2D METTL17 MIA2 MIB2 MLLT6 MMP23B MMP28 MOAP1 MPHOSPH10 MPPE1 MPZL2 MRFAP1L1 MRPS21 MRPS9 MS4A14 MS4A2 MS4A7 MTSS1 MTX3 MXRA7 MYBL1 MYLIP MYO9A NAA16 NAAA NAP1L1 NAT10 NBPF10 NBPF20 NBPF8 NCALD NCAM1 NCOA5 NCR1 NCR3 NELL2 NEMF NFATC2IP NFATC3 NHERF1 NKG7 NKTR NLRC3 NME3 NMT2 NMUR1 NPAT NPC1 NPHP3 NPRL2 NR1D2 NRP1 NSA2 NSG1 NSMF NTRK1 NUAK1 NUCKS1 NUFIP2 NUP42 OLFM1 OPA3 OSBPL5 OTUB1 OXA1L P2RX7 P2RY8 P4HTM PABIR1 PABPC1 PABPC4 PAFAH1B1 PAFAH2 PAG1 PALLD PAM PAN3 PAPSS2 PAQR8 PARK7 PARP8 PASK PATL2 PBX4 PCBP2 PCF11 PCMTD2 PCNT PCSK5 PCSK7 PCYOX1 PDCD4 PDCL3 PDE7A PDGFD PDGFRB PDS5A PDZD4 PF4V1 PFDN5 PGGHG PHB2 PHF20 PID1 PIK3CG PIK3IP1 PIK3R1 PILRB PIP4K2A PITPNC1 PJA1 PLAAT4 PLCG1 PLEKHA1 PLEKHF1 PLEKHG3 PMP22 PNISR POGLUT1 POLG POLR1E POLR3GL POLRMT POMT1 POP5 PPBP PPP1R12C PPP1R13B PPP1R2 PPP1R8 PPP2R2A PPP2R2B PPP2R5C PPP3CC PPP4R3A PPP6R3 PPTC7 PPWD1 PQBP1 PRAG1 PRDM1 PRF1 PRICKLE4 PRKAB2 PRKCB PRKCH PRKCQ PRKX PRMT2 PRPS1 PRRC2B PRRC2C PRSS23 PRUNE1 PTCH1 PTDSS1 PTGDR PTGDR2 PTGDS PTGER4 PTGR3 PTPN4 PTPRC PTPRM PUM2 PURA PURB PVALB PVRIG PYHIN1 RAB11FIP4 RAB11FIP5 RAB22A RAB37 RAB3IP RAP1GAP2 RAP2A RAPGEF6 RASA2 RASA3 RASAL3 RASSF1 RASSF5 RBBP4 RBBP5 RBL2 RBM15B RBM25 RBM3 RBM33 RBM39 RBM5 RCN2 RECK REEP5 RFFL RFTN1 RGS17 RHBDD2 RHOBTB3 RHOC RIMS3 RINL RLN2 RNASEH1 RNASEH2C RNF125 RNF144A RORA RORC RPA1 RPA2 RPL13A RPL14 RPL15 RPL17 RPL22 RPL3 RPL36AL RPL4 RPL5 RPL6 RPS14 RPS23 RPS3 RPS4X RPS6KA3 RSAD1 RSBN1 RSL1D1 RTL6 RTN1 RUNX1 RUNX3 RYBP RYK S1PR5 SAMD3 SAP18 SBK1 SCD5 SCRN1 SEC22C SECISBP2 SEMA4D SEMA4F SEPTIN1 SEPTIN6 SERF1B SERGEF SERPINA10 SESN1 SETD2 SETMAR SETX SF3A3 SF3B1 SFTPD SGSM1 SH2D1A SH2D1B SH2D2A SH2D3C SH3BP1 SH3KBP1 SIDT1 SIGIRR SIRT5 SKAP1 SKP2 SLAMF6 SLC15A4 SLC1A7 SLC20A1 SLC25A38 SLC26A11 SLC38A1 SLC45A3 SLC46A3 SLC4A4 SLC4A7 SLC66A3 SLC7A6 SLFN13 SLTM SMAD5 SMAD7 SMAP1 SMN1 SNRK SNRNP70 SNRPD3 SNTB2 SNX1 SOCS4 SORBS3 SORL1 SOX13 SP4 SPG7 SPN SPOCK2 SPON2 SRPK2 SRSF5 ST6GAL1 ST6GALNAC6 STARD7 STAT4 STIM2 STMN3 STN1 STX8 SUGP2 SUMF2 SUPT16H SVIL SYF2 SYNE2 SYNGR1 SYNJ2BP SYT11 SYTL2 SYTL3 TAF15 TAF1L TAF7 TAGLN2 TARP TBC1D10C TBC1D31 TBC1D4 TC2N TCF20 TENT4B TES TESPA1 TGFBI TGFBR2 TGFBR3 TGIF1 THAP11 THOC2 THUMPD1 TKTL1 TLE5 TMA7 TMEM109 TMEM116 TMEM181 TMEM203 TMEM204 TMEM43 TMX4 TNFRSF21 TNFRSF25 TNFSF4 TNIK TNNC2 TNPO1 TNPO3 TNRC6A TNRC6B TOGARAM2 TOMM20 TOP2B TP53I13 TP53RK TPM2 TRA2A TRAF3IP3 TRAPPC2 TRIB2 TRIM33 TRIM44 TRIM51 TRIM52 TRMT13 TRPC1 TSEN54 TSHZ1 TSHZ2 TSPAN32 TSPOAP1 TTC13 TTC14 TTC16 TTC17 TTC19 TTC3 TTC38 TTLL3 TXK TXNDC12 TYW3 UBASH3A UBE2E3 UBE2G2 UBN2 UFC1 UNG UPF2 UPF3A USP13 USP14 USP34 USP7 UST UTRN UXT VASH1 VAV1 VEZF1 VEZT VHL VIPR1 VPS13A WDR37 WDR48 WDR54 WDR6 WDR70 WDR73 WDR82 WHR1 XKR8 XPC XPO6 XRCC6 YAF2 YPEL1 YTHDF2 YWHAZ YY1 ZAP70 ZBTB14 ZBTB16 ZBTB20 ZBTB4 ZBTB40 ZC2HC1A ZC3HAV1 ZCCHC14 ZCCHC8 ZDHHC1 ZFAND1 ZFP82 ZFP90 ZMAT3 ZMYND11 ZNF136 ZNF148 ZNF211 ZNF217 ZNF22 ZNF224 ZNF234 ZNF248 ZNF264 ZNF266 ZNF30 ZNF32 ZNF322 ZNF324 ZNF337 ZNF33A ZNF33B ZNF365 ZNF451 ZNF573 ZNF589 ZNF641 ZNF652 ZNF683 ZNF783 ZNF805 ZNF830 ZNF831 ZNF84 ZNF91
Column: 13075_2016_1050_MOESM2_ESM.xlsx-downreg_gene_NC_vs_SLE_LN-Data_Supplement_2-4

Genes (501): AAK1 ABCB1 ABI3 ABLIM1 ACAD11 ADGRE3 ADGRG1 ADGRG5 ADGRL1 ADHFE1 ADRB2 AGAP6 AGPAT4 AHNAK AKR1C3 AKR1C4 AKTIP AMOT ANKRD28 ANKRD36 ANKRD36B ANKRD55 ANXA11 ARB2A ARHGAP25 ARHGAP30 ARID1A ARIH2 ARK2C ARL4C ASB1 ATG12 ATM ATP2B4 ATP8B2 AUTS2 AXIN2 B3GAT1 BAG3 BANP BBS2 BCL11B BCL2 BIN1 BMS1 BRD10 BTN3A1 BTN3A2 BUB3 CA5B CACNA2D2 CALM1 CAMK2N1 CAMLG CAPN5 CASP8 CAVIN2 CBLB CCDC102A CCDC92 CCL4L1 CCL5 CCNY CCR3 CCR7 CD160 CD1C CD2 CD244 CD247 CD300A CD320 CD3D CD3E CD4 CD40LG CD47 CD6 CD7 CD96 CDH23 CDK10 CDK5RAP3 CDKN1B CDKN1C CEP78 CERK CFLAR CHN2 CHST12 CIRBP CLC CLDND2 CLEC2D CLEC4C CLEC4F CLIC3 COLQ COMMD6 CPA3 CRIP1 CRIP2 CRY1 CST7 CTSW CX3CR1 CXCR6 CYB561 CYB561D1 CYFIP2 CYP2R1 CYP4F22 DBT DDX17 DDX24 DDX46 DENND11 DENND2D DENND4C DFFA DHRS3 DIS3L DNAJB6 DNASE1L3 DRC2 DSC1 DSTN DUSP14 DYRK2 EDAR EDARADD EEIG1 EIF3D EIF3L EIF4B ENO2 ENPP3 ENPP4 ENPP5 EOMES EPHA4 ERBB2 ERCC5 ETS1 EVL F2R FAM110A FAM117B FASLG FBL FBXO32 FCER1A FCGBP FCRL3 FCRL6 FEZ1 FGFBP2 FNBP1 FOXK1 FRYL FXR1 FYCO1 FYN GABARAPL1 GALNT11 GARRE1 GAS1 GATA2 GATA3 GFOD1 GIGYF2 GIMAP5 GIMAP6 GIMAP7 GK5 GLS GNG11 GNG2 GNGT2 GNL3L GNLY GNPTAB GPD1L GPR183 GPR68 GZMA GZMB GZMH HABP4 HARS1 HDC HEG1 HERC1 HGD HIPK2 HNRNPA0 HNRNPUL2 HOPX HPGD IFFO2 IGF2R IGFBP3 IKZF1 IL11RA IL12RB1 IL18BP IL18R1 IL18RAP IL2RB IL7R ING3 ITCH ITGAL ITGAX ITK ITPKB KCTD5 KIAA1671 KIF21A KIF5C KIR2DL1 KIR2DL4 KIR2DL5A KIR2DS3 KIR2DS4 KIR3DL1 KIR3DL2 KIR3DL3 KLF12 KLHL28 KLHL3 KLRB1 KLRC1 KLRC2 KLRC3 KLRD1 KLRF1 KLRG1 KRT72 KRT73 LAT LAX1 LBH LCK LDLRAP1 LGR6 LINGO2 LITAF LPP LRFN3 LRRC26 LSS LY9 LYAR LYPD2 LYRM7 MACF1 MAF MAGEE1 MAN1C1 MATK MBP MC1R MEF2D MIA2 MLLT6 MMP23B MMP28 MPHOSPH10 MPZL2 MRFAP1L1 MS4A2 MTSS1 MXRA7 MYBL1 MYO9A NAT10 NBPF10 NCALD NCAM1 NCR1 NCR3 NFATC3 NHERF1 NKG7 NKTR NLRC3 NMT2 NMUR1 NPC1 NUAK1 NUCKS1 NUFIP2 OLFM1 OPA3 OSBPL5 P4HTM PABPC4 PAFAH1B1 PAFAH2 PAG1 PALLD PAM PAPSS2 PAQR8 PARP8 PATL2 PBX4 PCSK5 PCYOX1 PDCD4 PDE7A PDGFD PDGFRB PDZD4 PGGHG PID1 PIK3IP1 PIK3R1 PILRB PITPNC1 PLAAT4 PLEKHA1 PLEKHF1 PLEKHG3 PMP22 POLR1E POP5 PPP1R13B PPP2R2B PPP2R5C PRDM1 PRF1 PRKCH PRKCQ PRMT2 PRSS23 PTCH1 PTGDR PTGDS PTGER4 PTGR3 PTPN4 PTPRC PTPRM PURA PURB PVRIG PYHIN1 RAB11FIP5 RAB22A RAB37 RAB3IP RAP2A RAPGEF6 RASA2 RASA3 RASAL3 RASSF1 RASSF5 RBBP4 RBL2 RBM25 RBM33 RBM39 REEP5 RFTN1 RGS17 RHOBTB3 RHOC RINL RNF125 RNF144A RORA RORC RPA2 RPL22 RPS23 RPS3 RSBN1 RSL1D1 RUNX1 RUNX3 RYBP RYK S1PR1 S1PR5 SAMD3 SBK1 SCD5 SCRN1 SEMA4D SERF1A SERPINA10 SESN1 SETD2 SETMAR SF3A3 SGSM1 SH2D1A SH2D1B SH2D2A SH3KBP1 SIGIRR SKAP1 SLAMF6 SLC1A7 SLC20A1 SLC25A38 SLC26A11 SLC38A1 SLC45A3 SLC7A6 SLFN13 SMAD5 SMAD7 SMN1 SNRK SNRPD3 SNTB2 SORL1 SOX13 SPG7 SPN SPOCK2 SPON2 STAT4 STIM2 STMN3 STN1 SUMF2 SYNE2 SYNJ2BP SYT11 SYTL2 SYTL3 TAF15 TAF1L TARP TBC1D4 TENT4B TES TGFBR3 TKTL1 TMEM181 TMEM204 TNFRSF21 TNPO1 TNRC6B TOGARAM2 TPM2 TRAF3IP3 TRIM52 TRPC1 TSEN54 TSHZ1 TSHZ2 TSPAN32 TSPOAP1 TTC13 TTC16 TTC38 TXK TXNDC12 TYW3 UNG USP13 USP7 UTRN VASH1 VEZF1 VEZT VIPR1 YAF2 YPEL1 YY1 ZAP70 ZBTB16 ZBTB20 ZC3HAV1 ZCCHC14 ZDHHC1 ZFP82 ZFP90 ZMYND11 ZNF136 ZNF148 ZNF211 ZNF22 ZNF234 ZNF248 ZNF264 ZNF266 ZNF30 ZNF32 ZNF365 ZNF573 ZNF652 ZNF783 ZNF830 ZNF831
Column: 13075_2016_1050_MOESM2_ESM.xlsx-gene_expression_of_550_down_gen-Data_Supplement_S2-5

Paper: PMC4942934 (part 1 of 2)
